Gene lists read by software from the paper's tables and supplementary files (Rummagene). Names were converted to human gene symbols, whatever the organism studied; row order is not kept.

Genes (32): ADCY10, AGXT, APRT, ATP6V0A4, ATP6V1B1, CA2, CASR, CLCN5, CLCNKB, CLDN16, CLDN19, CYP24A1, FAM20A, GRHPR, HNF4A, HOGA1, HPRT1, KCNJ1, MAGED2, NHERF1, OCRL, SLC12A1, SLC22A12, SLC26A1, SLC2A9, SLC34A1, SLC34A3, SLC3A1, SLC4A1, SLC7A9, VDR, XDH
Column: fped-06-00047.nxml--Gene_symbol
Caption: the genetic basis of such stones remains largely unknown (5). Except for variants in CLDN**1**  Genes, known to cause monogenic forms of NL/NCADCY10AGXTAPRTATP6V0A4ATP6V1B1CA2CASRCLCN5CLCNKBCLDN16CLDN19CYP24A1FAM20AGRHPRHNF4AHOGA1HPRT1KCNJ1MAGED2OCRLSLC12A1SLC26A1SLC22A12SLC2A9SLC34A1SLC34A3SLC3A1SLC4A1SLC7A9SLC9A3R1VDRXDH

Paper: PMC5850730
